Gene lists read by software from the paper's tables and supplementary files (Rummagene). Names were converted to human gene symbols, whatever the organism studied; row order is not kept.

Genes (10): ARID1A, BAP1, PIK3CA, BRCA2, IDH1, IDH2, KMT2A, FGFR2, TP53, CDKN2A
Column: media-1.docx-2-Unnamed_0

Paper: PMC11419200
